Paper: PMC11083709
Gene lists read by software from the paper's tables and supplementary files (Rummagene). Names were converted to human gene symbols, whatever the organism studied; row order is not kept.

Column: foods-13-01389.nxml-Table_2-Bacteria_ID
Genes (6): AWAT2, CHMP2A, DGAT2L6, ENY2, NSL1, OSTC
